Paper: PMC8081174
Gene lists read by software from the paper's tables and supplementary files (Rummagene). Names were converted to human gene symbols, whatever the organism studied; row order is not kept.

Column: pone.0243683.s001.xlsx-S1-Unnamed_1
Caption: **S1 Table**  Genes included in the 48-gene NGS panel.(XLSX)  Click here for additional data file
Genes (46): ASXL1 ATM BCOR BCORL1 BRAF CALR CBL CDKN2B CEBPA CSF3R CUX1 DDX41 DNMT3A ETNK1 ETV6 EZH2 FLT3 GATA1 GATA2 HRAS IDH1 IDH2 IKZF1 JAK2 KDM6A KIT KRAS MPL NF1 NPM1 NRAS PHF6 PTEN PTPN11 RUNX1 SETBP1 SF3B1 SRSF2 STAG2 STAT3 STK11 TET2 TP53 U2AF1 WT1 ZRSR2

Column: pone.0243683.s008.xlsx-S8-Unnamed_1
Caption: **S8 Table**  Summary of discordant variant.(XLSX)  Click here for additional data file
Genes (6): ATM BRAF CALR CEBPA CUX1 WT1

Column: pone.0243683.s005.xlsx-S5A-Unnamed_1
Caption: **S5A Table**  A. Inter-assay precision study variant concordance. B. Intra-assay precision study variant concordance.(XLSX)  Click here for additional data file
Genes (35): ASXL1 ATF2 ATM BCOR BCORL1 BRAF CALR CSF3R CUX1 DDX41 DNMT3A ETV6 EZH2 FLT3 GATA2 IDH1 IDH2 IKZF1 JAK2 KRAS NF1 NPM1 NRAS RUNX1 SETBP1 SF3B1 SRSF2 STAG2 STAT3 STK11 TET2 TP53 U2AF1 WT1 ZRSR2

Column: pone.0243683.s005.xlsx-S5B-Unnamed_1
Caption: **S5A Table**  A. Inter-assay precision study variant concordance. B. Intra-assay precision study variant concordance.(XLSX)  Click here for additional data file
Genes (21): ASXL1 ATM BCORL1 CALR DNMT3A GATA2 IDH2 KRAS NF1 NPM1 NRAS PHF6 PTEN SETBP1 SRSF2 STK11 TET2 TP53 U2AF1 WT1 ZRSR2

Column: pone.0243683.s006.xlsx-S6-Unnamed_3
Caption: **S6 Table**  Specimens used for accuracy study.(XLSX)  Click here for additional data file
Genes (29): ASXL1 ATM BRAF CALR CBL CEBPA CSF3R DNMT3A FLT3 GATA1 IDH2 JAK2 KDM6A KIT KRAS NDP NF1 NPM1 NRAS PTEN PTPN11 RUNX1 SETBP1 SF3B1 SRSF2 TET2 TP53 U2AF1 ZRSR2

Column: pone.0243683.s007.xlsx-S7A-Unnamed_1
Caption: **S7A Table**  A. Variant call concordance study using multiplex mutation control specimens. B. GIAB reference specimen dilution study. C. Positive specimen dilution study. D. FLT3-ITD positive specimen dilution study.(XLSX)  Click here for additional data file
Genes (7): BRAF FLT3 IDH1 IDH2 KIT KRAS NRAS

Column: pone.0243683.s007.xlsx-S7B-Unnamed_1
Genes (19): ASXL1 ATM BCOR BRAF CEBPA CUX1 DNMT3A ETNK1 ETV6 GATA2 HRAS IKZF1 KDM6A NF1 PTEN SETBP1 TET2 WT1 ZRSR2
